Source: Rummagene, which extracts columns of genes from supplementary tables. Genes are given as human symbols even where the study used another organism, and not in the table's order.

Genes (14): CADM1 CD82 CDK2AP1 CRYBG1 DENND2B IL24 KLF6 MMP11 RECK SDCBP ST13 ST14 ST18 ST7
Column: 1756-0500-3-343.nxml--MLST
Caption: A total of **3**  Properties of E. coli O157 isolates investigated in the studyST1ST2ST3ST4ST5ST6ST7ST8ST9ST10ST11ST12ST13ST14ST15ST16ST17ST18ST19ST20ST21ST22 s ST22ST23ST24ST25ST26

Paper: PMC3016269
